Paper: PMC8548907
Gene lists read by software from the paper's tables and supplementary files (Rummagene). Names were converted to human gene symbols, whatever the organism studied; row order is not kept.

Column: 9097931.f2.docx-0-Unnamed_0
Caption: Supplementary Table 1: the 62 identified DE TFs  Click here for additional data file
Genes (62): ASCL1 BARX1 CTCFL DLX6 E2F7 ELF5 EMX1 EN1 EN2 ESX1 ETV4 EVX1 FOXD2 FOXH1 FOXI1 GBX1 GBX2 GCM1 GSX1 HLF HOXA10 HOXA13 HOXC10 HOXC11 HOXC12 HOXC13 HOXD11 HOXD12 HOXD13 LBX1 LHX9 LMX1B MYBL2 NKX6-1 NKX6-2 OLIG3 ONECUT1 OTX1 OTX2 PAX3 PAX7 PAX9 PHOX2A POU3F2 POU4F1 POU5F1B POU6F2 PROX1 RFX4 RXRG SCRT1 SIX1 SOX15 SOX21 SP8 SRY TBX4 TFAP2B TP63 VAX1 ZIC1 ZIC4
